Paper: PMC8375388
Source: Rummagene, which extracts columns of genes from supplementary tables. Genes are given as human symbols even where the study used another organism, and not in the table's order.

Column: Data_Sheet_1.docx-3-Gene_Symbol
Caption: HN patients and healthy control donors (Table 1), whose clinical information is provided in **Supplementary Tables 1**  Click here for additional data file
Genes (113): SEC61G HSF4 TXNDC9 MAGT1 MSL3 POLR2L EEF1E1 MYLIP RPA1 FZD1 TBC1D2B GLRX2 RAX NECAP2 KHDC4 HPF1 RNF7 RAB3A F7 FADD PTP4A1 PRDX4 PTEN P4HB GID8 ATXN2L POLR2I UBL5 RPAIN MAPK8IP2 ELF2 PSMB8 IST1 VAMP8 HNRNPA1 GABARAPL2 TPD52L2 ISG20L2 SEM1 POLR2G PDIA4 ATP5IF1 S100A11 PSENEN ARPC1A PTPN2 CLP1 TNFAIP2 NLGN3 CHFR MARCKS VAMP4 BEST1 NAP1L1 TACC1 PRLH SSR4 LIPE WFDC2 RAB8A JPT1 SLC25A38 SRI TMSB10 UBA1 HOXC8 SIAH1 HSPB1 PPIG ZBTB7B TSLIG3A ZNF706 RPS19 INTS9 KRT7 PFDN4 RAD51D CD58 ARPC5 GTF2A2 OPA3 BANF1 ALDH18A1 APH1A DAP RANBP2 RPS9 PDIA6 NME1 CTSZ CDX2 CD99 INHBC TRAM2 PRB1 WDR45B PABPC4 MGLL BANP CITED2 NFIC SVIL NDUFS4 WWC1 TMEM258 TMED3 GUK1 RPL18 PYCARD MEF2D RBPMS ANXA4 ADAM10
